Source: Rummagene, which extracts columns of genes from supplementary tables. Genes are given as human symbols even where the study used another organism, and not in the table's order.

Genes (6): C4A C5 C7 C3 C2 C6
Column: fpls-14-1123274.pdf-12-Cluster

Paper: PMC10324979
